Gene lists read by software from the paper's tables and supplementary files (Rummagene). Names were converted to human gene symbols, whatever the organism studied; row order is not kept.

Genes (25): F2RL2, DSCC1, SNORC, MROH6, HAPLN3, RTN4RL2, FAR2, PODNL1, SLC4A11, FAM81A, RCN3, IER5L, IFI44L, ADAMTSL2, PRR5L, C5orf34, VMO1, P2RY6, GRIN2D, MTHFD1L, HAGHL, TRABD2A, IGSF6, PLA2G7, COL5A3
Column: 12672_2025_Article_2259.nxml-Table_1-Gene_symbol

Genes (11): ADAMTSL2, PODNL1, IGSF6, F2RL2, PLA2G7, GRIN2D, COL5A3, RTN4RL2, RCN3, IER5L, DSCC1
Column: 12672_2025_Article_2259.nxml-Table_2-Gene

Paper: PMC12009256
